Paper: PMC11835964
Gene lists read by software from the paper's tables and supplementary files (Rummagene). Names were converted to human gene symbols, whatever the organism studied; row order is not kept.

Column: fimmu-16-1554256.nxml-Table_1-Target
Genes (8): CD274 CD276 CT83 DLL3 EGFR ERBB2 GPC3 MSLN
